Paper: PMC11364380
Source: Rummagene, which extracts columns of genes from supplementary tables. Genes are given as human symbols even where the study used another organism, and not in the table's order.

Column: jci-134-178573-s020.xlsx-kidneyfull-Gene
Genes (804): KCNJ1, DDX59, ERCC6, SON, POR, LRP2, SI, GDF2, CWC27, INF2, NUP107, MT-ND5, RPS26, BBS5, VPS45, GATA6, MT-ND6, HS2ST1, KAT6B, TRMT5, FOXC2, PEX1, ACVRL1, SF3B4, KLHL3, IFT122, TP53RK, TBXAS1, CYP17A1, FAH, CCDC28B, LAMC2, SLC2A10, SGPL1, MT-CO2, KMT2D, RECQL4, SLC35A2, ENG, SOX9, EYA1, PBX1, FOXF1, TNXB, GCM2, ATP1A1, MTHFD1, FUT8, UPK3A, CDC42, WAS, CHD7, COQ6, PHGDH, RPL5, NOS1AP, ESCO2, YWHAE, RAP1B, NOTCH2, COX10, ITSN1, PYGM, IFNG, APC2, BBIP1, DYNC2I2, CCNQ, ADA2, ACTB, GCDH, DLL3, IFT140, CYP11A1, COG7, DACT1, CUL3, MAGI2, CCR1, CEP83, BBS2, AMMECR1, PEX5, ANOS1, NOTCH3, CTLA4, KIF7, RPL35A, RPGRIP1L, TMEM231, SUCLA2, FGFR2, SMARCAL1, ZAP70, CSPP1, FANCF, TMEM237, CEP55, ARHGAP24, SCN4A, LAMA5, FANCD2, WFS1, PEX11B, MGME1, RAD21, EFEMP2, MAFB, PIGN, NSDHL, IFT54, SKIC3, OCRL, LONP1, PIGT, CEP120, XDH, OCLN, SCNN1B, PODXL, TRAIP, TMCO1, STX16, NEIL1, SPRY2, BSND, XYLT2, MESP2, LRIG2, RBBP8, DLC1, PIK3CA, TFAP2A, TBC1D20, FBXL4, FGF20, UBE2T, ASXL1, SLC22A12, FN1, PTH1R, MOCOS, FANCE, RAB3GAP1, TBX18, RERE, LRP4, PRKAG2, KDM6A, COX20, PIGL, NSD1, ACTA2, ERCC4, PGK1, WNK1, DNAAF1, SARS2, BRCA2, KRAS, FUZ, DSTYK, UBR1, CD96, PDSS2, ERCC8, TRNT1, FLT4, MT-CO3, TMEM126B, SLC6A20, CACNA1D, DLG3, FCGR2A, SMC1A, SC5D, WNT5A, ACTN4, PAX2, HNF1A, DPH1, KANK1, GLI3, SHH, ATP6V0A4, SALL1, IFT27, ATRX, SLC4A1, IFIH1, FIBP, TTR, CDKN1B, GLIS3, RMND1, RBM8A, SIX5, HRAS, PIGV, DKC1, NFIA, PRKCD, HSD3B2, EGF, GNB1, ALG9, SURF1, CEP104, ITGB4, PET100, TSC1, NR3C2, CASP10, HSD17B3, ARMC5, UPB1, CFB, PORCN, TRAP1, AP2S1, THOC6, DZIP1L, AVIL, TMEM216, AFF4, KYNU, TRIM32, XPO5, COA3, SLC3A1, MBTPS2, FANCB, TMEM107, PEX12, BMP4, KAT2B, SNRPB, IGF2, FARSB, CEP290, TNS2, MAP3K7, FREM2, B9D2, FAM20C, HPS1, TRPC6, PSAP, PKD1, TRIM8, HES7, SCNN1A, C1QA, PEX2, AUH, DHDDS, LMBRD1, OFD1, TAPT1, STK11, MT-ND1, LDHA, HOXD13, COX8A, RIT1, GSN, PGAM2, MAP2K2, ADA, PIEZO1, GNA11, VANGL1, MAD2L2, B2M, AGT, NIPBL, CFHR1, WNK4, MSH2, BBS9, PAFAH1B1, FANCI, CPT2, ALG1, CASR, SDHC, HDAC8, PPM1B, ACTG2, TSC2, TCTN3, PNPLA6, TMEM260, IFT43, PEX10, PEX14, OPLAH, HSPG2, SLC12A1, FANCM, ITSN2, LAMB3, DHODH, DICER1, HYLS1, AMN, WDR35, SUGCT, SLC34A3, FGF23, FASTKD2, TMEM67, EBP, DMP1, LYZ, COG6, PEX16, RPS17, JAM3, CLCNKA, STRADA, KCNA1, APOA1, FANCC, SLC4A4, RPS28, CYP21A2, MT-CO1, SEMA3E, GPC3, C1QB, EIF2B4, TREX1, NDUFAF3, STRA6, SOX11, PRKCSH, DNA2, SLC1A1, COQ7, ITGA8, ARL3, CACNA1S, CLDN16, NPHP4, GBA1, RFWD3, CLCNKB, TCTN1, APOL1, FLNB, XRCC4, LARS1, RPL11, UQCC2, CRTAP, SLC26A4, CTU2, PEX19, UBE3B, RAP1A, SEC61A1, MT-ND4, CYP11B2, CFHR3, CHST14, ADAMTS13, DNAJB11, PGM3, OSGEP, PRDM15, RAB23, C2, NUP85, SF3B2, RAD51C, RIPPLY2, SLC17A5, TSR2, FLCN, TNFRSF1A, PEX6, CYB561, PMM2, RPS7, ZNG1A, PEX3, CPLANE1, CFHR5, NEXMIF, MRPS22, EXT1, DNASE1, TP63, DYRK1A, RIN2, GANAB, NECTIN1, TCTN2, TACO1, CD19, ZIC3, SLC7A9, HOXA11, KANSL1, ARID1B, PHEX, PRODH, NOS3, COA7, RPS19, GATA3, CEP41, ARNT2, ATP5F1A, ATP7B, AQP2, ALMS1, FAM20A, MYH9, SCO1, KCNJ10, SDHD, IFT80, DYNC2I1, VIPAS39, BBS10, G6PC1, ZNF148, MUC1, IFT172, CA2, CREBBP, ACE, LAMB2, COL4A5, INSR, FANCL, TBC1D24, KCNJ5, ITGA6, SLC26A1, CIT, NPHP3, GRHPR, COL5A1, PEX26, CTC1, NRAS, KIAA0753, SPECC1L, TMEM70, ETFB, COX15, EMP2, FRAS1, LRPPRC, NUP205, MKKS, PIK3R2, LMX1B, THBD, PPP3CA, FGFR3, EPG5, POMT1, RIPK4, ERBB3, HOGA1, MNX1, ARHGDIA, PC, CFH, PUF60, COPA, SLC25A1, SLC30A9, COL4A6, SLC5A2, SLC7A7, LCAT, CISD2, CDKN1C, HAAO, ANLN, ITGA3, RAB18, RAB40AL, CNNM2, ASPH, ALG8, BICC1, ABCC6, NHP2, COL4A3, FANCA, MASP1, AHI1, CTNS, G6PC3, CHRM3, EVC2, CFAP418, CAD, ALPL, ZBTB24, FREM1, TRPM6, VPS33B, POU6F2, TTC8, ETFDH, ALDOB, PLCE1, POMC, MCM5, SDCCAG8, PALB2, CLDN19, MTM1, COL18A1, FLNA, KL, MRPS7, KCTD1, ADAMTS9, EDNRA, MTOR, BBS1, NAA10, APRT, RRM2B, NPHS1, GRIP1, ARL6, SLX4, SMARCE1, ATP7A, GLA, TXNL4A, RPS24, WT1, MKS1, FAT4, CCBE1, KANK4, BBS7, LZTFL1, SIX2, ZMPSTE24, WDR73, C3, ROBO2, LPIN1, ARX, AVPR2, BCOR, SALL4, FBXW4, SLC36A2, COX7B, CILK1, DIS3L2, LFNG, CD81, ENPP1, CAMKMT, SMOC1, ACP5, NEK8, COL4A1, SRCAP, ETFA, GNAS, FBLN5, UMPS, CYP11B1, KANK2, EIF2AK3, FGA, DLX4, PROKR2, BCS1L, MLH1, BUB1B, BRIP1, BRAF, IQCB1, PEX13, PITX2, PLOD1, PRPS1, NLRP3, TBCE, DCHS1, SCARB2, BLTP1, DLL4, C1QC, AGXT, AGTR1, MSH6, HSD17B4, CLCN5, RAI1, HBB, ARL13B, DNMT3B, HSPA9, MYCN, GLB1, MED25, FOXC1, INVS, SOX17, RPS29, PKHD1, MVK, BBS4, AVP, MMUT, TBX15, GLIS2, HPRT1, PSMD12, STUB1, MAGED2, AMER1, SMAD3, DYNC2LI1, PDE6D, COA8, COL4A4, RTTN, FANCG, FGF10, CEP164, NRIP1, PKD2, REN, NHERF1, CYP24A1, TMEM138, CD2AP, KIRREL1, WDR19, KDM1A, PIGY, PTPN11, LTBP4, NF1, MAPKBP1, ELP1, ROR2, PTPN22, SCNN1G, GREB1L, NUP160, KIF14, BBS12, CRB2, PREPL, RBM10, DYNC2H1, SIX1, VPS33A, JAG1, ARID1A, SDHB, SLC2A9, SAMD9, SBDS, YAP1, DNASE1L3, IARS1, PPA2, FKBP14, FASLG, XYLT1, RPL26, CD151, PAF1, MAPRE2, SERPINH1, DGKE, CCND1, MYO1E, CENPF, CCDC22, SETBP1, ZNF423, XRCC2, PTH, MEFV, ZNF687, SLC35A1, B4GAT1, CDC5L, WNT7A, LAGE3, FXYD2, STAR, COQ2, INTU, HSD11B2, SLC34A1, SLC16A12, EXOC3L2, CPT1A, LRP5, IRF6, FCGR2B, ABCD4, PPP1R15B, FAN1, AGPAT2, COX6B1, ADNP, HPSE2, LMNA, PIGA, CUBN, NEK1, NPHS2, PACS1, XPNPEP3, NR0B1, DACT3, PTEN, SOX18, MMACHC, C4A, KCNH1, SLC6A19, C1QBP, NUP93, EGFR, NBN, CFI, SLC12A3, EHHADH, PQBP1, DHCR7, CDK20, GALNT3, ALDH18A1, UMOD, BMPER, COQ8B, CD46, CHD4, C2CD3, RAB3GAP2, GDNF, PTPRO, HOXA13, B3GLCT, DCDC2, WASHC5, SEC63, ANKS6, ZEB2, TPRKB, PDSS1, HNF1B, COX14, INPPL1, SLC2A2, WNT3, RPS10, WDPCP, APOC2, LIPA, TWIST2, SLIT2, ADCY10, RET, PIEZO2, NARS2, HNF4A, ATP6V1B1, SLC37A4, NPHP1, NUP133, COLEC11, PLG, USP9X, WNT4, COQ9, SPINT2, BTK, FGFR1, SLC26A3, MAP2K1, CDC73, BSCL2, HGD, VHL, CC2D2A, INPP5E, B9D1, EVC, NHLRC2, TTC21B

Column: jci-134-178573-s021.xlsx-Supp_Table_2-Gene_Name
Genes (68): KANSL1, PAX2, FANCB, PTPRO, PKHD1, NPHS2, LMX1B, SLC34A3, HNF1A, COL4A4, COL4A3, INF2, HNF1B, COL4A5, IQCB1, PODXL, MYH9, SEC63, SLC4A1, PKP2, PTPN11, SLC7A9, HNF4A, WFS1, NPHS1, LRIG2, ACTG2, WDR19, SLC26A1, GLA, CHD7, TRPC6, SMARCAL1, RERE, CRB2, MYCN, CFH, CLCNKB, FN1, CLCN5, JAG1, PMS2, EYA1, GANAB, CREBBP, APOA1, SLC5A2, WT1, PKD1, UMOD, PKD2, MYO1E, APOE, SALL1, NPHP1, HBB, NPHP4, NF1, TSC1, SLC12A3, ATP6V1B1, MNX1, KLHL3, MC4R, MUC1, CUBN, TTC21B, LAMA5

Column: jci-134-178573-s022.xlsx-Sheet_1-Gene_Name
Genes (31): RYR1, SDHC, HFE, PMS2, SDHD, LMNA, MYBPC3, HNF1A, PALB2, TTN, MSH6, KCNH2, APOB, ACTA2, DSP, GAA, BRCA1, SDHB, COL3A1, RET, FLNC, LDLR, ACVRL1, PKP2, MYH7, FBN1, BRCA2, ATP7B, MYL2, SCN5A, KCNQ1
